Source: Rummagene, which extracts columns of genes from supplementary tables. Genes are given as human symbols even where the study used another organism, and not in the table's order.

Genes (15): CD86, CCL7, CXCL13, CD163, CXCL5, GAPDH, CCL18, VEGFA, CXCL2, CCL20, CCL5, CCL22, PF4, CCL17, CCL2
Column: JCMM-24-11445.nxml--Unnamed_0
Caption: The real‐time PCR was performed as previous studies. **2**  Primers listCtBP1CCL2CSF‐1CCL5IL‐8IL‐4IL‐13CCL20CXCL4CCL7IL‐6CCL18TNF‐αTGF‐βVEGFCXCL5CXCL2CXCL13CD163CD86IL‐10CCL22CCL17GAPDH

Paper: PMC7576280
